Paper: PMC8196202
Source: Rummagene, which extracts columns of genes from supplementary tables. Genes are given as human symbols even where the study used another organism, and not in the table's order.

Column: 41467_2021_23849_MOESM5_ESM.xlsx-15_vs_20_bins-Unnamed_1
Caption: were found to be enriched with significant P-value after Bonferroni correction. With 15 bins, 5**3**  Dataset 3
Genes (27): PCSK9 IL1RN PON3 LPL HSPG2 NPPB FABP4 CEACAM8 GDF2 AGER TNFRSF11B NOTCH3 PDGFA FLT3LG REN PDGFB CX3CL1 PGLYRP1 IL6R LEP SERPINE1 TREML2 IL18 SELP CXCL9 CCL25 PRSS8

Column: 41467_2021_23849_MOESM5_ESM.xlsx-20_vs_25-Unnamed_1
Caption: were found to be enriched with significant P-value after Bonferroni correction. With 15 bins, 5**3**  Dataset 3
Genes (35): LTBR VEGFD IL12B CD244 AGRP IL18R1 IGFBP1 CXCL5 IGFBP7 GH1 ACP5 CCL4L1 CTSL TNFRSF13B IL18BP CSTB CD163 HMOX1 IL18 TGM2 IL7 CA5A IGFBP2 TREML2 IL16 MMP3 PAPPA HAVCR1 TNFRSF10B MMP12 TGFA F2R TFRC RARRES2 ANGPT1

Column: 41467_2021_23849_MOESM5_ESM.xlsx-20_vs_40_bins-Unnamed_1
Caption: were found to be enriched with significant P-value after Bonferroni correction. With 15 bins, 5**3**  Dataset 3
Genes (73): ANGPT1 MMP3 IL2RA IL10 NOTCH3 TFPI IKBKG TNFRSF1A IL18BP CCL2 CD244 CPB1 TNFRSF10B CD5 TGM2 CD163 TGFA PLAT IL16 CA5A IL1RN CXCL10 PGF ACP5 GH1 F2R CXCL16 CD40 IL7 MMP12 LTBR CDCP1 IL4R IL12B TFRC CCL16 FABP6 LEP IL18R1 GLO1 ALCAM LGALS3 TNFRSF13B IGFBP1 ACE2 HBEGF VEGFD IL33R MB CXCL5 HSPG2 HGF RARRES2 TREML2 AGRP DKK1 GDF15 OSCAR HMOX1 CCL3 CSTB CCL4L1 HAVCR1 IGFBP7 IGFBP2 PDGFA PAPPA CTSD IL18 TIMP4 TNFSF13B CEACAM8 LDLR
